Source: Rummagene, which extracts columns of genes from supplementary tables. Genes are given as human symbols even where the study used another organism, and not in the table's order.

Genes (7): HOXA7, HOXB4, HOXD8, ITGA4, PTGER4, QTGAL, ZNF808
Column: 40364_2023_Article_486.nxml--Gene_symbol
Caption: predictive power of each DMR and finally selected the most significant 7 DMRs: chr17:46655603–46,655,750, chr7:**2**  The 7 DMRs for lung cancer diagnosisHOXB4B3GNTL1ZNF808HOXD8ITGA4PTGER4HOXA7

Paper: PMC10134678
